Source: Rummagene, which extracts columns of genes from supplementary tables. Genes are given as human symbols even where the study used another organism, and not in the table's order.

Genes (7): CELSR2, FTO, CDKN1A, BAG3, LPA, KLHL3, ATXN2
Column: 41467_2019_13690_MOESM8_ESM.xlsx-SupplementaryData5-Unnamed_1; 41467_2019_13690_MOESM7_ESM.xlsx-SupplementaryData4-Unnamed_3; 41467_2019_13690_MOESM6_ESM.xlsx-SupplementaryData3-Unnamed_3; 41467_2019_Article_13690.nxml--Nearest_gene_s
Caption: other traits that may provide insights into aetiology. First, we queried the NHGRI-EBI GWAS Catalog1**5**  Supplementary Data 5

Genes (6): POFUT4, SURF1, ABO, SYNPO2L, PSRC1, MYOZ1
Column: 41467_2019_13690_MOESM11_ESM.xlsx-SupplementaryData8-Unnamed_3
Caption: in cis in at least one heart tissue (Bonferroni-corrected P < 0.05; Supplementary Data **8**)  Supplementary Data 8

Genes (12): CELSR2, HSD17B12, HSF5, POFUT4, SEC24C, AGAP5, RMC1, SYNPO2L, CDKN1A, NPC1, NDST2, FTO
Column: 41467_2019_13690_MOESM9_ESM.xlsx-SupplementaryData6-Supplementary_Data_6_MAGMA_gene-based_association_analysis; 41467_2019_13690_MOESM9_ESM.xlsx-SupplementaryData6-Unnamed_1
Caption: We performed gene-based association analyses using MAGMA2**6**  Supplementary Data 6

Genes (6): HSPB7, ZBTB17, FRMD4B, USP3, BAG3, PITX2
Column: 41467_2019_13690_MOESM4_ESM.xlsx-SupplementaryData1-Unnamed_8
Caption: We conducted a GWAS comprising 47,309 cases and 930,0**1**  Supplementary Data 1

Genes (69): CDH5, BAG3, LCT, CD209, VCAM1, ALPI, SELP, FCGR3B, ICAM4, SLC5A8, B4GALT1, JAG1, FAM3D, C1QTNF1, LAMC1, CLIC5, XXYLT1, FLT4, PEAR1, TPST2, GLCE, FCMR, INSR, LIFR, SELE, FAM20B, F8, LY96, FJX1, ISLR2, CA10, IGF1R, TIE1, IL2RB, MBL2, C1GALT1C1, GP1BA, B3GNT2, MET, TUFT1, THSD1, NEO1, SECTM1, ICAM2, PLA2G12B, ENG, ABO, LAMB1, L1CAM, POFUT3, ADGRF5, DPEP2, CCL25, B4GALT2, QSOX2, FAM3B, GRN, HJV, FAM177A1, ICAM5, KDR, CHST15, LAMA1, CHST11, IL3RA, IL6ST, MAN1A2, CD48, ICAM1
Column: 41467_2019_13690_MOESM12_ESM.xlsx-SupplementaryData9-Unnamed_3
Caption: 3,301, we also identified significant concordant cis associations for BAG3 and ABO (Supplementary Data **9**)  Supplementary Data 9

Paper: PMC6952380
